Gene lists read by software from the paper's tables and supplementary files (Rummagene). Names were converted to human gene symbols, whatever the organism studied; row order is not kept.

Genes (8): ATM, CAT, GAA, GLYAT, GUCY2C, SERPINA1, TGM2, UGT8
Column: 1475-2859-4-33.nxml--2nd
Caption: As discussed previously, our initial attempts at heterologous Cyt**2**  P. pastoris codon preference. This codon preference table was compiled from literature and is based on highly expressed genes in P. pastoris, as well as those in other yeast species such as S. cerevisiae [44, 51-53]GCCCGTAATGATTGCCAGGAAGGACATATC

Paper: PMC1325036
